Paper: PMC12355749
Source: Rummagene, which extracts columns of genes from supplementary tables. Genes are given as human symbols even where the study used another organism, and not in the table's order.

Column: 40478_2025_2091_MOESM2_ESM.ods-Table_S1-Table_S1_List_of_transcription_factors
Genes (32): CEBPD, DACH1, ESR1, FOXO1, FOXP2, GATA2, GATA3, HESX1, IGSF1, ISL1, LHX3, LHX4, MNX1, NEUROD1, NEUROD4, NKX2-2, NR4A2, NR5A1, OTX2, PAX7, PITX1, PITX2, POU1F1, POU4F1, PROP1, RXRG, SOX11, SOX2, SOX3, SOX4, TBX19, ZBTB20

Column: 40478_2025_2091_MOESM2_ESM.ods-Table_S3-Unnamed_1
Genes (1162): A2ML1, ABHD14A, ABHD16A, ACKR2, ACRV1, ACSL1, ACTN1, ACTR3C, ACVR1, ACVR1C, ACY1, ADAM23, ADAM29, ADAT2, ADCY5, ADCYAP1R1, ADIG, AFF2, AFP, AGK, AGO2, AGR2, AGR3, AGXT, AGXT2, AK4, AKR1B1, AKT1, ALDH1A2, ALDH1A3, ALDH6A1, ALDH7A1, ALKBH2, ALOX15, ALPK2, AMER1, AMIGO2, AMOT, AMOTL1, AMPD1, ANGPT1, ANGPTL3, ANGPTL7, ANKH, ANKMY2, ANKRD34A, ANKRD34B, ANKRD44, ANKUB1, ANO10, ANO3, ANO9, AP3B1, APH1B, APLP2, APOBEC3G, APOBEC4, APOD, APOL4, AR, AREG, ARG1, ARHGAP20, ARHGAP24, ARHGEF17, ARHGEF2, ARHGEF28, ARHGEF38, ARID5B, ARL13A, ARMC3, ARRB1, ARX, ASAP3, ASB13, ASB14, ASB15, ASB4, ASB5, ASCL1, ATG4A, ATP11A, ATP1A2, ATP1B2, ATP2B3, ATP2C2, ATP6V0E2, AVPR1B, AZI2, B3GALT5, BAAT, BARX2, BBOX1, BCAM, BCAR3, BCAT1, BCL11A, BEND7, BIK, BLCAP, BLM, BMP7, BOLA2, BRS3, BTBD16, BTG1, BTN3A2, BTN3A3, BZW1, C12orf60, C12orf71, C17orf107, C17orf78, C1QL2, C1QTNF7, C1orf115, C2CD4B, C2orf66, C3orf52, C4BPA, C5AR1, C6orf15, C9orf43, CA10, CA12, CA9, CABYR, CACNA2D1, CACNG5, CACNG8, CADM2, CADM3, CALB1, CALU, CASR, CBLN2, CBR1, CCBE1, CCDC178, CCDC18, CCDC69, CCDC71L, CCDC81, CCDC86, CD207, CD40LG, CD58, CD59, CD79B, CD83, CDADC1, CDC25C, CDC37, CDC42EP3, CDCA3, CDH10, CDH2, CDH20, CDH22, CDH3, CDHR1, CDK1, CDK14, CDK18, CDV3, CEBPD, CECR2, CEL, CELF2, CELSR1, CEP85L, CERK, CERKL, CES3, CHAD, CHDH, CHIA, CHIC2, CHML, CHMP2B, CHODL, CHPF, CHST3, CIB2, CIMIP5, CIZ1, CKMT2, CLCN5, CLCNKA, CLCNKB, CLDN1, CLDN18, CLDN23, CLEC2L, CLIP2, CLMB, CLP1, CLRN1, CLSTN3, CLTCL1, CMA1, CMBL, CMPK2, CNGA1, CNPY1, CNR1, CNTLN, CNTN1, CNTN2, CNTN6, CNTNAP4, COL11A1, COL11A2, COL15A1, COL4A1, COL6A1, COLGALT2, CPA3, CPA5, CPLX3, CPNE4, CPT1A, CRB2, CREG1, CRTAC1, CRYGC, CRYGD, CSGALNACT1, CSH1, CSH2, CSHL1, CSPP1, CSRP2, CTAGE4, CTBP2, CTCFL, CTXN1, CTXN3, CXCL13, CXXC4, CXXC5, CYB5R1, CYBRD1, CYP11A1, CYP19A1, CYP2J2, CYP4B1, CYP4F11, DCHS2, DCTD, DDC, DDI1, DDIT4L, DDX4, DDX42, DDX5, DDX53, DEFB1, DEFB134, DERL1, DIAPH1, DIO2, DLK1, DMKN, DNAH6, DNASE2B, DNTT, DOCK11, DPF1, DPY19L3, DPYS, DRAM1, DRP2, DTNB, DTX1, DUSP22, DUX4, DYDC1, DYM, DYNC1LI2, DYNLL2, DYRK4, DZANK1, EAF2, EBLN1, EDA, EFEMP1, EIF2AK1, ELF3, ELFN1, EMILIN2, EMILIN3, ENAM, ENHO, ENTPD3, EOGT, EPB41L5, EPHA7, EPHB6, EPN3, EPPIN, ERCC6, ERRFI1, ESR1, ESRRG, ETNK2, ETV5, EVA1C, EVPL, EXOG, EXOSC5, EYA4, F5, FABP3, FABP7, FADS2, FAM107B, FAM117A, FAM120A, FAM131C, FAM135B, FAM163A, FAM167A, FAM171A1, FAM181A, FAM221A, FAM43A, FAM47A, FAM89A, FANCE, FASN, FAXDC2, FBXO10, FBXO31, FBXW5, FBXW7, FCN2, FEV, FFAR4, FGF13, FGFR1, FGGY, FHOD3, FIG4, FLVCR2, FMN1, FMO5, FNDC9, FOLR1, FOXA2, FOXN3, FOXN4, FOXO1, FOXP1, FOXP3, FRAS1, FREM1, FREM2, FRMD4B, FRRS1, FSCN1, FSHB, FST, FTCDNL1, FXYD3, GAB2, GABRB1, GABRR2, GADD45B, GADD45G, GAL3ST3, GALK2, GALNT13, GALNT5, GAP43, GAPDHS, GART, GATA2, GATA3, GBP6, GCNT1, GCNT2, GDF5, GDNF, GH1, GH2, GHRHR, GHSR, GIGYF2, GINS1, GINS2, GJB7, GLG1, GLRA2, GLRA3, GLUL, GM2A, GNA13, GNG3, GNPAT, GNRHR, GOLGA8H, GOLGB1, GOSR2, GP1BB, GPC1, GPC4, GPD1, GPER1, GPHA2, GPR50, GPR83, GPR84, GPR85, GPRC5B, GPRIN2, GREB1, GRHL2, GRIA3, GRIA4, GRIK4, GSG1L, GSK3B, GSTCD, GSTP1, GXYLT2, GZMH, HABP2, HAL, HAPLN4, HAS1, HDAC9, HDGFL1, HECTD4, HEPACAM2, HEY2, HEYL, HFM1, HIGD1C, HIVEP1, HMGN5, HORMAD2, HPCAL1, HPCAL4, HPN, HS3ST4, HS6ST3, HSD11B1L, HSF2BP, HSPB3, HSPB8, HTATSF1, HTR3A, HTRA1, IFFO2, IFIT1B, IFT80, IGF1R, IGF2, IGLON5, IGSF10, IGSF21, IL12A, IL17RA, IL17RB, IL1R1, IL1RAP, IL20RA, IL24, IL31RA, IL6R, ILDR2, IMPA2, INPP5F, INSM1, IPCEF1, IQCJ, IQCJ-SCHIP1, IRAK3, IRF2, IRS2, IRS4, ISG20, ISOC1, ITGA4, ITIH2, ITPK1, ITPR2, ITPR3, IZUMO1, JAK1, JMJD6, JMJD8, KCNA6, KCNB2, KCNG4, KCNH5, KCNIP1, KCNJ16, KCNJ6, KCNK2, KCNK9, KCNMA1, KCNMB2, KCNN1, KCNS2, KCTD21, KCTD9, KHDRBS2, KIAA1549L, KIF13B, KIF4A, KLF14, KLF15, KLHDC8B, KLHL10, KLHL24, KLHL32, KLRF1, KRABD3, KREMEN1, KRT18, KRT23, KRT7, KRT8, KRTAP5-2, LAMA1, LAMA2, LAMC1, LAMP5, LCN1, LCN2, LEMD1, LENEP, LEPR, LGALS3, LGI1, LGR6, LHB, LINGO1, LIPH, LIX1, LMO3, LMX1A, LOXHD1, LRAT, LRP4, LRP8, LRRC2, LRRC3, LRRC52, LRRC66, LRRC73, LRRC8E, LRRN2, LRRTM2, LURAP1L, LUZP1, LYPD5, MAB21L1, MAB21L2, MAG, MAML3, MAMLD1, MAOA, MAOB, MAP3K4, MAP4, MAP7D3, MARCKS, MARCKSL1, MARK1, MASP1, MASP2, MBNL3, MC3R, MC4R, MCCD1, MCHR1, MCM4, MCU, ME2, MED20, MED28, MED30, MEGF10, MEIOB, MET, MFAP3L, MFHAS1, MGAT3, MGAT4C, MGLL, MGST1, MIA, MIMS2, MIOS, MIP, MITF, MKRN2, MKX, MLNR, MNX1, MOCOS, MPP1, MPP2, MRO, MROH2A, MRPL16, MRPS25, MS4A10, MS4A18, MS4A8, MSRA, MSRB1, MSX1, MT-ND5, MT3, MTRF1, MTRR, MUC1, MUC12, MUC3A, MYADM, MYO9A, MYOM3, MYOZ1, MYZAP, NAALAD2, NAALADL1, NAALADL2, NAB1, NABP1, NAV2, NAV3, NBPF20, NCALD, NCAPG2, NDNF, NDRG2, NDST4, NDUFAF7, NECAB1, NEDD4, NEDD4L, NEFH, NEFM, NEO1, NEUROD4, NFE2L1, NGB, NHS, NINJ1, NIPAL2, NKAIN4, NKX3-2, NLK, NMRK2, NNAT, NNMT, NOL6, NOMO1, NOS1, NOX1, NPIPB7, NPTX1, NR3C1, NR3C2, NRAP, NREP, NSG2, NT5C1A, NT5DC2, NTM, NUAK2, NUDT10, NUDT13, NUP210L, NUTM2F, NXNL2, NXPH1, NYNRIN, OCA2, ODC1, OGFOD2, OGFRL1, OLFML2A, OPCML, OPN3, OPTC, OR10G3, OR56A4, OR5C1, OR7A5, OR9A2, ORMDL3, OSBPL10, OSBPL1A, OSBPL3, OSBPL9, OSGIN1, OTC, OTOS, OTUD1, OVCA2, PAFAH2, PAK3, PAMR1, PAPPA2, PAQR8, PARD3, PARP8, PATL2, PBX1, PCBD2, PCBP4, PCDH11X, PCDH18, PCDH20, PCDHB4, PCK1, PCP4L1, PCSK1, PCSK2, PCYT1A, PDE11A, PDE1B, PDE4B, PDE7A, PDIA4, PDK4, PDLIM4, PDLIM5, PDPK1, PDZD9, PDZK1IP1, PEG3, PELI1, PHACTR3, PHEX, PHF13, PHF21B, PHLDA3, PHYH, PI16, PIGR, PIK3R1, PIP, PIP5K1B, PITX2, PIWIL1, PKIA, PKM, PKP2, PLA2G10, PLA2G1B, PLA2G4E, PLAGL1, PLCD3, PLCXD3, PLEKHA2, PLK2, PLP2, PLXNC1, PM20D1, PMF1-BGLAP, PNCK, PNPLA5, POC1B-GALNT4, POLE4, POLR3A, POLR3D, POMC, PON3, POPDC3, POR, PPARGC1A, PPFIA2, PPM1E, PPP1R12A, PPP1R17, PPP1R7, PPP1R9B, PPP2R5A, PRCP, PRDM10, PRKAG2, PRKAG3, PRKCA, PRKG2, PRL, PRLHR, PRLR, PRMT8, PROK1, PROKR1, PROX2, PRR15, PRR18, PRRT4, PRSS1, PRSS12, PRSS8, PSCA, PTBP2, PTGDR2, PTK2, PTMA, PTPN13, PTPN23, PTPRD, PTPRE, PTTG2, PXDN, PYCR2, QPCT, QSOX2, RAB19, RAB27A, RAB3B, RAB43, RAD54L2, RALB, RALYL, RAMP1, RANBP17, RARA, RASD1, RASEF, RASGRF1, RASSF3, RAX2, RBFOX3, RBM4, RBP2, RC3H1, RCBTB2, RCC2, RD3, RDH13, RERG, RESP18, RFC3, RFX4, RFX8, RGS16, RHOD, RHOV, RIMS1, RIMS3, RIMS4, RLN1, RNF130, RNF19A, RNF39, ROPN1, ROPN1L, ROR1, RPGR, RPL17-C18orf32, RPRM, RS1, RSPO2, RTP3, RUNDC3B, RUVBL1, S100A1, S100A14, S100A2, S100B, SALL2, SAR1B, SAT2, SATB1, SAXO6, SCFD2, SCMH1, SCN3B, SCN4A, SCN8A, SCNN1A, SCRT2, SDC4, SDK1, SEC14L6, SEC16B, SEMA4G, SEMA6D, SEMA7A, SERAC1, SERPINF1, SESN1, SEZ6L, SFT2D2, SFXN3, SGCG, SGMS2, SGPL1, SGSM3, SH2D4A, SH3GL3, SH3KBP1, SH3RF2, SHH, SHISA2, SHISA9, SIMC1, SIX1, SKAP1, SLC10A3, SLC10A4, SLC10A6, SLC12A2, SLC13A5, SLC15A4, SLC16A10, SLC16A9, SLC17A8, SLC18A1, SLC1A5, SLC26A9, SLC27A2, SLC2A12, SLC2A4, SLC30A7, SLC32A1, SLC35A5, SLC35D4, SLC39A12, SLC39A13, SLC39A8, SLC3A1, SLC41A2, SLC43A1, SLC44A3, SLC44A5, SLC51A, SLC52A1, SLC5A12, SLC5A8, SLC6A14, SLC7A6, SLC8A2, SLC9A9, SLCO4A1, SLCO4C1, SLITRK1, SLPI, SMARCC1, SMCO2, SMIM10, SNAPC1, SNED1, SNTN, SNX16, SORCS1, SORT1, SOX10, SOX9, SP1, SP5, SPANXC, SPDYA, SPECC1, SPG21, SPSB4, SREBF2, SRPK2, SRPRB, SS18L2, SSH1, SSTR3, SSX2IP, ST8SIA1, STAR, STAT4, STAT5A, STK17B, STK32A, STK33, STMN2, STOM, STON2, STT3A, STXBP6, SUPV3L1, SUSD4, SUSD5, SVOPL, SYNE1, SYNE2, SYNM, SYNPO, SYT12, SYT13, SYTL2, SYTL3, TACC2, TAL2, TATDN3, TBC1D16, TBC1D2B, TBC1D4, TBC1D8, TBCCD1, TBL1X, TBX19, TCEAL2, TCEAL6, TCF24, TCF7L2, TCN1, TDRD10, TDRD9, TEKT5, TFDP2, TFPI2, TGFBR3L, THG1L, THRB, TIAM1, TIMELESS, TIMP2, TKTL1, TLE1, TLE4, TLN1, TLN2, TMEM100, TMEM132D, TMEM139, TMEM151B, TMEM163, TMEM171, TMEM178B, TMEM196, TMEM233, TMEM33, TMEM45A, TMEM63A, TMEM72, TMPRSS2, TMSB15B, TMSB4X, TNFRSF17, TNFRSF18, TNFRSF19, TNNC1, TNNT1, TOB1, TOB2, TOR1AIP2, TOR3A, TP53TG3D, TPO, TRAF7, TRAPPC9, TREX1, TRHDE, TRHR, TRIB2, TRIM21, TRIM29, TRIM45, TRIM55, TRIM67, TRIOBP, TRIP10, TRPC3, TRPM8, TRPV6, TSHB, TSHR, TSLIG1, TSPAN1, TSPAN14, TSPAN2, TSPYL5, TSPYL6, TTC17, TTC24, TTC39C, TTC9, TTLL5, TTLL6, TTPAL, TTR, TTYH1, TTYH3, TUBA1A, TUBA1B, TUBA3E, TUBB, TYRP1, UBE2Q1, UBE3B, UBFD1, UBQLN4, UBR4, UCK2, UGT2A1, UGT2A2, UGT8, ULBP1, UMODL1, UNC13B, UNC13C, UNC13D, UNC80, UPK1B, UPP1, URB2, USH1G, USP18, USP25, USP31, USP53, VANGL2, VEPH1, VGLL1, VIPR1, VMO1, VWA1, VWA8, WASF3, WBP1, WBP1L, WDR33, WDR64, WHAMM, WIPF3, WLS, WNK4, WNT11, WWC1, XK, XPO6, XYLT1, YIPF5, ZAR1, ZBTB18, ZBTB20, ZBTB49, ZCWPW1, ZDHHC19, ZFHX2, ZMAT4, ZMYM3, ZNF185, ZNF189, ZNF207, ZNF275, ZNF365, ZNF423, ZNF467, ZNF541, ZNF576, ZNF608, ZNF667, ZNF777, ZNF816, ZNF860

Column: 40478_2025_2091_MOESM2_ESM.ods-Table_S5-Table_S5_Area_under_the_ROC_curve_of_regulon_activities_in_samples_from_Subtype_1_vs_other_tumors
Genes (20): CEBPD, DACH1, FOXO1, GATA2, GATA3, HESX1, LHX3, LHX4, NEUROD1, NKX2-2, NR5A1, PITX1, PITX2, POU1F1, PROP1, RXRG, SOX2, SOX4, TBX19, ZBTB20

Column: 40478_2025_2091_MOESM2_ESM.ods-Table_S7-Unnamed_1
Genes (110): ABCC3, ABHD14A-ACY1, AIDA, ALKBH5, ALPL, ARID4B, AZI2, BAIAP3, BEND6, BRF1, C17orf75, C18orf32, CALCOCO2, CALN1, CAMK2N2, CASR, CCDC17, CCNK, CCNL2, CCNYL1, CCSER2, CDCA7L, CEP290, CLEC19A, COG4, CORO1C, CTXN1, DDX43, EIF3B, EIF4EBP3, ENO4, EPHA4, EPS8, ETF1, EVC, FAM131C, FAM20A, FOXN4, GGNBP2, GH1, GLP1R, GRIN2C, GTF3C2, HPF1, HS6ST1, ITPKA, KLF11, KRTAP5-10, LRIG1, LRRC24, LUC7L, MANBA, MCTP1, MFSD6L, MTFR1, NDUFV2, NT5DC2, NTRK3, NUAK1, NUP54, ORAI1, PCBD2, PCDHB16, PCNP, PDCD6, PDGFB, PGM2, PHF13, PLGLB1, PNMA6A, POC1B, POU5F2, PPFIBP2, PRDM6, PRPF39, PUDP, RAB25, RALB, RAP1B, RILP, RPN1, SAMD14, SCAMP1, SECISBP2L, SH3BP5, SH3YL1, SLC25A29, SMPDL3B, SMURF1, SOD2, SOWAHC, SPRTN, SRP14, SV2B, TAS2R43, TPRN, TRIM73, TRIP10, TUBB1, UBE2A, UNC5A, UQCR10, WIPF2, ZCCHC14, ZNF141, ZNF257, ZNF366, ZNF570, ZNF750, ZNF816-ZNF321P

Column: 40478_2025_2091_MOESM2_ESM.ods-Table_S7-Unnamed_6
Genes (33): BAIAP3, C18orf32, CCDC184, CKAP2L, CKMT2, DOCK7, EPS8, FXYD5, GATA2, LDHB, LRRCC1, MAP2K2, METRNL, PDCD5, PDCD6, PDGFRB, PRKDC, RAB4A, RAP1B, RBMS3, RSPO4, SAMD14, SEC16B, SERPINI1, SEZ6L, SYT14, TRIP11, UQCR10, VGF, WDR83OS, ZFAND5, ZNF141, ZNF750
